Paper: PMC6121016 (part 1 of 4)
Gene lists read by software from the paper's tables and supplementary files (Rummagene). Names were converted to human gene symbols, whatever the organism studied; row order is not kept.

Column: Table_1.XLS-TableS1_txt-Supplementary_Table_S1_Top_1000_genes_with_the_largest_correlations_with_tumor_purities_for_14_cancer_types
Caption: genes with the largest correlations for each cancer type were shown in Supplementary Table **S1**  Click here for additional data file
Genes (941): GLIS2, PTPN22, SP140, FAM133B, FLT3, RAMP1, PDCD1, TGM2, ITK, RIN3, CCN4, CHST15, CD247, ADGRE1, CLHC1, SAMD3, KIF19, FMOD, SPON1, CSF2RB, SULF2, PECAM1, DZANK1, ZNF396, SAMSN1, CCR5, ZNF469, TNIP3, RASA3, SELPLG, PRAM1, ADGRD1, CHST11, RAB27A, ANXA6, CD300LB, RGS1, DOCK10, ITGB2, ADGRA2, ACAP1, AEBP1, GLI2, UBASH3A, PDLIM7, TFEC, PLA2G5, CAMKMT, JAK3, ZNF709, STK10, PLN, PTGDS, ANK2, GGT5, P2RY14, GZMM, CLEC10A, FLI1, AOAH, HCK, ANXA5, NFATC1, PALM2AKAP2, BOC, LAP3, PLA2G4C, FGFR1, ZSCAN16, FGFBP3, ZNF521, CD37, RECK, ATP8B4, ADGRG5, PILRA, SIGLEC1, OLFML1, DIXDC1, VSIG4, FPR3, PLCB2, CLEC4A, GAS7, AP1S2, TAGLN, ISLR, SLAMF6, CCIN, ZNF10, LILRB4, CSDC2, RFTN1, TASL, GPR68, SFRP4, C1S, RCN3, NRROS, NNMT, ZNF547, USP27X, FILIP1L, GNGT2, MPEG1, HTRA3, GXYLT2, LAT2, CCL2, CD226, PLAUR, C17orf100, FPR2, GOLGA6L9, HLA-DPB1, SPI1, SAXO5, FNBP1, HAPLN3, FIBIN, CXCR3, ZNF57, ACP5, CALD1, IL2RG, SRRM5, ZEB1, IL12RB1, CPXM1, ARHGAP31, OLFML2B, PTPN7, GLT8D2, P2RX7, TMEM176B, C1QA, SCIMP, PIK3CD, DES, BCDIN3D, TNFSF8, ADAP2, SLCO2B1, GFPT2, PARVG, FKBP5, SLC2A5, PLSCR4, FGL2, GGTA1, CYTIP, ZC3H12D, ATXN7L2, NEGR1, SLC24A4, EMP3, TUBB6, CNTD1, ICOS, TMC8, ZNF443, NTRK1, ADGRE5, OMD, MATK, NEXN, KCTD12, SIGLEC9, BATF3, TWIST1, ST8SIA4, ASB2, RASAL3, DYSF, COL6A2, HCN3, FSTL1, IFITM2, PSTPIP1, VAV1, IL6, SERPINF1, RARRES2, IRF4, MEI1, SFRP1, SELENOM, CREB5, ALDH1L2, FBXO32, C1orf162, CD27, RSPO3, KCNA3, CD69, CD3D, TLR8, HIC1, KCNMA1, MPP1, TLN1, COL16A1, NLRP3, NFIL3, GPR65, SAMHD1, TNFRSF9, FUT7, NID2, BAG2, HEG1, WDFY4, PTPRC, PIK3AP1, TSPAN4, GLIPR2, STAT4, FBLN2, COL5A2, MYO1G, ZNF513, KIAA1755, SYNPO, C11orf96, MS4A4A, NSUN6, KLF17, ARHGAP15, ZNF497, SOD3, UNC5CL, CD52, ZNF554, GDF9, STAP1, MEDAG, SIT1, CCND2, TNFSF4, FBXL7, CD248, CAMK2A, PDCD1LG2, DNAJB5, NIBAN1, LILRA5, COL8A2, SLC11A1, SMIM3, CEBPE, RRAD, GAS6, TCN2, ZNF20, ARHGAP45, EDNRA, CFAP53, ZNF250, CD300E, GLIPR1, CTSK, MSR1, LITAF, IFITM1, IL32, PTGFR, CXCL9, HSPA12B, SPON2, TRPV2, TMEM176A, EMILIN1, TREM2, HLA-DQA1, LUM, THEMIS, TCL1A, STK32B, RNF19B, EGR2, C1QB, SPN, MBTD1, ZNF711, LEKR1, PAN2, AGAP5, EPSTI1, PLEKHO1, TGFB3, HK3, ABI3, CD209, TYMP, OLFML3, PRUNE2, MRAS, GPR174, ANPEP, FOXA1, ZNF3, RUBCNL, IL16, C5orf63, MAP1A, SIGLEC10, GUCY1A1, FCGR3A, GNB4, BIN2, SLA, GPX8, CYBRD1, TMEM94, CD300LF, ROR2, C4A, ITGA5, SFRP2, IRF8, STING1, TESPA1, SOD2, PRF1, GIMAP5, COL10A1, WDR90, ITGAX, CERKL, PLXNA4, PPP1R18, MEF2C, HLA-DMB, GIMAP1, JAML, LILRB3, KDF1, HRH2, SCRG1, TRIM45, GRK5, TENM3, TPSB2, HLA-DRB1, PLA2G6, ZNF84, FCRL3, PARVB, CEACAM21, GZMK, NTNG2, HYKK, MMP9, MFGE8, CD79A, ACTC1, TSSK3, LCORL, LST1, TNFRSF13B, BACH2, TNFAIP3, P2RY13, CFL2, FAP, IKZF1, MAMLD1, CST7, CD300C, CORO1C, DAB2, CD14, ZFPM2, CPXM2, ANKRD29, FNDC1, LAIR1, CFI, CLEC4E, CD86, GLS2, PKDCC, LRRC2, HLA-DPA1, VNN1, VIM, SLC7A7, CD22, LILRA2, IFI30, SUSD6, ZNF519, MCMDC2, SASH3, ZNF223, CCN2, ST6GAL1, BGN, CTLA4, ADAMTS4, FGF7, PDE4B, IL18RAP, SLC39A14, ICAM1, ZBED2, IL2RA, PCP2, PTGDR, LIX1L, FCRL1, THEMIS2, SPOCK2, CD6, CHI3L1, RUNX3, LAX1, THAP9, MARCO, MFNG, FAM20C, ARL4C, TBC1D10C, SERPING1, GZMA, LGI2, TLR10, TPSAB1, DDR2, HS3ST3A1, CLIC4, OSMR, LHFPL6, ZAP70, SNAI1, IQCH, HEPH, TBXAS1, FERMT2, NFIX, PPP1R16B, RAPGEF1, IL10RA, MIPOL1, C1QTNF1, CHRDL2, ZSCAN9, LATS2, FERMT3, ZYX, DCN, RAB31, GEM, FAIM2, ZC2HC1C, JAZF1, WARS1, CSF2RA, CADM3, PTGIS, PTPRCAP, ARHGAP9, CCL4, SYT11, GNG2, PPP1R3E, COL3A1, THBS1, ADCY7, PCOLCE, RNASE6, GYPC, COL5A1, FCGR2C, KLHL6, FAM180A, CRTAM, PTGS1, MATCAP1, GPR183, ZNF141, GPR132, CD300A, MS4A1, GPR141, SLC15A3, NKG7, RGS2, CD33, PRR16, IGF1, CASKIN1, CXCL13, ADPRH, STOM, ITPRIP, EVI2A, PGBD2, LGALS2, TNS1, TMEM119, ITGAM, JAKMIP1, ZNF620, MSN, ECM2, SOCS3, CIITA, JCHAIN, SLC10A5, FBN1, DSE, PIK3R6, IQGAP2, HLA-DOA, HGF, MRC2, PRRX1, SRPX, PIK3R5, TIMP2, EBI3, BCL2A1, FPR1, FYB1, LRIG1, COL15A1, CMKLR2, ARHGAP25, FBLN5, FAM20A, GATA6, MS4A6A, CAVIN3, ALOX5AP, FMO2, SIRPA, CLMP, RASGRP2, MMEL1, IFITM3, FAM78A, KCNMB1, DACT1, CMKLR1, SSC5D, CAV1, CTSB, HAVCR2, PALLD, SH2B3, TNC, CCL18, COL6A1, CFLAR, GBP5, MAFB, PLA2G2D, APCDD1L, ZNF565, FCRL5, NLRC3, LGALS1, ADAMDEC1, MEFV, GIMAP8, FLNC, F13A1, C2orf15, NTN1, GZMB, GREM1, ITM2A, HLA-DRB5, LAMA4, CLEC7A, LNX1, TRIM22, CCDC80, CD53, SLA2, MXRA8, CRISPLD2, CCL5, ACTA2, ADAMTS14, CALHM5, TMEM273, FOXP3, CD84, DCANP1, PDGFRA, LRRC25, TBC1D3H, CYBB, P2RY6, IL7R, MAP3K20, CD8A, APLNR, TBX21, ZNF774, TBC1D3, LILRB1, PCGF3, CD80, CAVIN1, SCML4, HCST, RASGRP4, ADAM12, FCGR2A, SLC22A5, ALPK2, ITGA11, BNC2, LAPTM5, CCDC71L, FCGR1A, FMNL1, LYZ, MAP1B, DOK3, CCL19, GPR34, CSF1R, CCL21, BTBD8, KLRD1, CD28, NFAM1, ANGPTL2, CXCL12, AXL, TRAF3IP3, OTUD3, FMNL3, PDPN, WAS, FOXH1, POSTN, CORO1A, NCF2, COLEC12, HLA-DQA2, SHISAL1, IFFO1, MNDA, BIRC3, THY1, LILRB2, SULF1, WIPF1, CDV3, LILRA6, NEK6, COL1A1, LTA, CD19, ANGPTL1, PDGFRB, PTPRJ, IL21R, TNFRSF1B, CREB3L4, ADAM19, CXCR5, C5AR2, ZBED8L, LY9, PDZRN3, SERPINE2, LY86, SNX20, SPARC, C1orf54, SPIB, CD93, AOX1, GPC6, CCDC30, NRP2, BTK, OSCAR, TNFSF13B, VCAN, ELMO1, GRAP2, CILP, CPEB1, SH3RF3, RCSD1, NELFA, AADAT, ZNF222, GRID2IP, FCGR2B, CFAP44, CCR8, DPYSL2, CCR1, PIGL, GSN, ATP8B2, ATP10A, MYO1F, XIRP1, ARID5A, LTB, MYH7B, TREML2, PDLIM3, FXYD6, PLXND1, PXDN, DOCK2, ZBP1, LRRC15, DPT, CCDC157, POU5F1B, VCAM1, C3AR1, SPDYA, HSD11B1, ADAMTS16, SERPINB9, GIMAP4, C1QC, LRRK2, SIRPB2, P2RX1, CD163, GAB3, CD7, CXCR4, PIP4K2A, MZB1, MYADM, KCNJ8, FAM227A, VENTX, TSGA10, ZEB2, P4HA3, FLNA, CNRIP1, CLEC4D, CRYAB, LRRC32, CDH11, LMCD1, SLC35E2B, CPVL, GRM3, LCP2, SIGLEC7, TIGIT, KCNE4, CNN1, RASSF4, MEOX2, RHOH, PAPSS2, SGCD, TIPE3, EFEMP1, CD74, HSPB7, FDCSP, MAP4K1, CATSPER2, COPZ2, TIPE2, RNASE2, CXCR6, PLEKHO2, TPM1, ENTPD1, ANKRD23, CD48, IGSF6, SLAMF1, TRPS1, PALD1, COL5A3, CSF3R, C3, CD4, CCL23, CXCL10, STX2, CD3G, ZNF253, SRGN, FCRL2, SLC2A3, C1R, SPHK1, CCR2, AIF1, LOX, ARSI, PMP22, COL1A2, SERPINA1, CD38, ADAMTS2, CR1, CTSL, FN1, CD5, NCR3, MRGPRF, TAGAP, TWIST2, STAB1, ZNF77, EVI2B, ZNF2, KLHL5, ZNF831, DUSP3, NCF1, OGN, C19orf73, AQP9, BTLA, SDS, TMEM106A, SCN1B, ATAT1, CYTH4, MYL9, MSC, CYLD, TNFRSF8, CD180, TMEM150B, TGFBI, MS4A7, SH2D1A, LIPT2, TNFAIP6, CD2, FMO1, DOK2, VSTM4, MYLK, CCN1, CLIC2, SRCIN1, CD3E, TRAT1, CCL3, ITGA4, PLEK, CSF1, PRXL2C, STK17B, RCAN1, ZBTB12, ZNF799, CD70, MSRB3, HLA-DOB, GAS1, PATZ1, ZNF571, TYROBP, HAS1, ZCCHC24, MN1, CCL11, RGS18, HLA-DQB1, TMEM131L, LILRA1, DOCK11, IL2RB, KLF9, TPM2, COL6A3, CD79B, VNN2, ZNF345, C5AR1, PLEKHH1, RAB3IL1, GLT1D1, GAPT, ABCD2, CPA3, ABI3BP, MRC1, ACTN1, SECTM1, CELF2, CEACAM4, APOE, LILRB5, MFAP5, GIMAP7, P2RY10, DPP4, ADAMTS10, SERPINA3, GALNT17, CCL8, WFIKKN1, IL10, CTHRC1, LRRC37B, SYNM, ZNF624, FCN1, BIN1, DYNLT2, PLPP7, TIFAB, CHI3L2, FCER1G, ITGAL, GBP1, FAS, HLA-DRA, SLAMF8, CCR4, LY96, MT2A, NCKAP1L, LCP1, GPR171, PYHIN1, DEGS1, PRKCB, FOLR2, ZNF182, TLR1, COL18A1, KLHL31

Column: Table_1.XLS-TableS1_txt-Unnamed_1
Caption: genes with the largest correlations for each cancer type were shown in Supplementary Table **S1**  Click here for additional data file
Genes (935): TLCD3B, IQCC, PTPRCAP, CD19, CXCR3, GPR55, STAT4, HSD11B1, GEM, FGR, LAX1, RPS6KA3, RARRES2, APBB1IP, PML, PLCB2, SRGN, TESPA1, H6PD, S1PR4, C7, CD8B, SCML4, GIMAP1, NUGGC, HLA-DRB1, GAS7, LPCAT2, HSF2BP, POU2F2, STAT5A, LILRB4, ADGRD1, CST7, NLRP1, DPEP2, SPATA17, PPP1R18, FAM133B, FOXO1, GIMAP2, STX11, BHLHE22, ZBED8L, FBLN5, ZNF565, RELN, MAFB, FAM78A, CD2, NAALADL1, GPSM3, TLR2, PTGDS, TMEM119, IRF1, ZNF630, GAB3, CASP4, FASLG, IL2RB, SIGLEC10, ADA2, CSF2RA, LRP1, RTP5, MDFIC, PLPP3, GIMAP8, SYNE3, DUS4L, NCR3, ZNF239, HLA-DMB, ARHGAP31, BANK1, GKAP1, CAV1, PRKCA, HCLS1, YEATS4, VCAM1, SATL1, CCL22, CCDC80, KCNA3, PIK3CD, MFNG, MRAS, PODN, OLFML1, IL4R, ABCB1, CIITA, NSG1, GFPT2, PPP1R16B, CYRIA, SLC22A3, PROS1, GPR183, TNXB, ADAM33, INPP5D, IL1R1, CD52, RNASE6, ARHGAP15, OAF, CD48, PAPLN, RIBC2, HVCN1, C1orf56, MFGE8, ARHGAP26, HLA-DPB1, LIPG, LCP2, BTK, NOXRED1, POU2AF1, ADCY7, NLRC5, RASGRP2, TMEM145, TASL, ANK2, STARD8, PRKCQ, SAMSN1, PIK3R5, RAB8B, CAVIN1, HCST, IL3RA, DCN, CD244, PRDM1, ITM2C, C10orf105, SOD2, PNOC, SCPEP1, FBLN1, CD163, CCR5, ANGPTL2, PRR19, SPDYE3, UBASH3A, CYTIP, ABCA8, BOC, STK17B, PAX5, SPIB, TNFRSF8, CHL1, IGF1, CD37, SLC12A3, LAMA2, STKLD1, GBP4, IFNGR1, USP27X, AQP1, SPOCK2, RASAL3, RGS18, TMIGD2, RASSF4, SERPING1, ITGB2, IFNAR2, TOX2, RASA3, NRROS, CCDC50, MGAT3, IKZF1, GPR132, PLEKHM2, CHI3L1, ZSCAN22, AKAP12, IL34, CLEC12A, CCN1, TMEM71, MAP1LC3C, KCTD12, CDKL3, HCK, ICAM2, ARPC2, MEF2C, ZNF30, LYN, LHFPL6, CDHR1, LIMD2, AIF1, SFRP1, ITPRIP, PLEK, P2RY13, APOL3, ADD3, RAPGEF1, ZNF554, BTN3A3, ASB2, IPCEF1, RNFT2, CCL19, ADAM19, LGALS2, ADGRG5, TRMT10A, BHLHE41, C16orf54, BTN3A1, FMO2, CD4, VWF, BMP6, GDPGP1, PDCD1, C1QC, C1QB, ZSCAN16, ADGRE5, FMO1, SIT1, ADTRP, EVC2, LYZ, FDCSP, CD180, SEL1L3, SCARF1, CLEC4A, CD74, CNN2, MNAT1, KIF21B, ABI3, CCL23, SAXO5, INTS6L, MAN2B1, MRC1, SIRPG, LY96, IGFBP7, TNFRSF1B, CX3CL1, HSPA1L, COL6A6, TNS1, SAMD4A, CMC1, GSN, CD40LG, MOB3B, FBLN2, SLFN11, FYB1, LCA5L, SLC15A3, CFAP20DC, MSC, FCRL3, TMEM176A, ZKSCAN2, CCDC87, ACSL5, FCRLA, SGK1, EPB41L2, KICS2, VAMP5, TAGAP, DUSP28, GIMAP6, DOK2, EMILIN1, AMOTL1, FCER2, THAP10, HSD17B11, PSTPIP1, C1orf162, PECAM1, ETS1, PLA2G2D, CD1C, JAK3, LMO2, TACC1, CD6, ADRB2, PTGDR, TYROBP, FREM1, IRAK1BP1, MCTP1, RAB3A, STK17A, MAP4K1, VSIR, CARD6, MEI1, PLA2G4A, LPAR6, LAT, TIE1, MRTFA, CPNE5, TRIM22, ZKSCAN3, ENTPD1, ITGAL, PIM1, DAB2, HLA-DQB1, PRKCH, MCTP2, GPNMB, P2RX1, CRYBG3, CCR2, FMNL3, TLR8, TCN2, KIAA1755, SLAMF6, PTPN22, ST3GAL2, TBC1D10C, TLN1, SCARA5, GZMA, FOXN3, PIK3IP1, PTGER4, GPR171, ARRDC5, IDO2, TBC1D2B, SP140, DRC10, HAAO, MMP2, SASH3, GIN1, ZNF2, GYPC, FGF7, CD3D, PI16, PPM1F, IL2RG, C12orf60, MNDA, CTSC, DEPDC4, LCN10, SYT11, ACKR1, PDCD1LG2, APOL4, MEDAG, RIN3, TMEM140, ALOX5, TLR4, KLHDC9, CASP10, AKR1B1, IL15RA, LIX1L, PLEKHO2, TNFRSF13B, RBMS1, MAL, RFC5, PPP2R2B, TMEM273, IFT56, RUNX3, ARHGEF15, ARHGAP25, PRDM8, NECAP2, QKI, SPI1, PFN4, ZYX, GPX3, HLA-DQA2, IFI16, CD38, LRRN4CL, ITGA4, HLA-DRB5, TFPI, FAM20A, MFAP4, TCF4, TLE4, CD27, ARL6, PRIM1, CD5, NLRP3, HLA-F, SUN2, ARL4C, CORO1A, RCBTB2, P2RY14, CD93, GZMK, LYSMD1, XCL1, PRKCB, GRAP2, F10, DPYSL2, RUBCNL, SPRY2, CYTH4, C1QA, CD69, MMRN2, CD248, CCL21, CXCL9, GPR174, UQCC6, SVEP1, LHFPL2, LTA, ZFP36, ZBED8, NCOA7, PALD1, EMILIN2, ANXA1, ZNF599, RIPOR2, IL18RAP, ARHGAP23, IQCH, ALDH1A1, CLEC9A, TCL1A, C1R, DIPK2B, CD86, CD200, CLIC2, CASP1, RCAN1, THAP9, LILRB1, DEPP1, CR1, GBP2, MMP19, APOBEC3C, STAB1, PSMC3IP, GLT1D1, P2RY8, ERI2, LCP1, FCRL1, CD14, CHST11, CLEC1A, RSPO3, NCKAP1L, GFI1, NNMT, LILRA4, PPIAL4C, DMD, HLA-DPA1, AGAP2, PRNP, RAC2, KLHL6, BIRC3, TIFAB, FGL2, FOLR2, TRAF3IP3, HAPLN3, ETFBKMT, SLAMF8, CD3G, CETN3, ZNF620, LGALS9, SPNS3, ZCCHC24, LAMB1, CD53, MSN, CFH, C17orf75, TNFAIP3, TMEM176B, MPEG1, GZMM, HLA-DRA, TRABD2A, BIN1, COTL1, HLA-DQA1, KLRC1, DPYD, SELPLG, GZMB, KLHL29, ACVRL1, NCF1, PLAC8, GNG2, RIPPLY3, PIK3AP1, PTPN7, MEOX1, APOL1, SH2D1A, SPARCL1, TREML2, HEG1, PALM2AKAP2, TSPAN11, TGFBR2, STK10, LAMP3, COL16A1, IL18R1, EFCAB7, SNX20, EPHB6, IL12RB1, DUSP22, THEMIS, ABI3BP, SIRPA, CLIC5, SLCO2A1, AXL, ZNF80, HLA-DMA, PIGP, ZNF165, CALD1, SRRM5, FGD2, ITM2A, LY9, GLIPR1, EPAS1, MAP3K14, HARBI1, TMC8, FBXO43, GARIN2, LCK, LRRC2, MYO9B, ADGRA2, PLK3, EGR2, ZC2HC1C, IL10RA, SAMD3, HLA-DOA, BCDIN3D, LAIR1, EVI2B, SLC9A9, IRAG2, OSGEPL1, CAV2, STING1, AKNA, CD79A, CYP1B1, APOBEC3G, XCL2, JAM2, CD7, SLC10A5, TACR1, ITIH5, CD1D, EVI2A, MYLK, ZNF683, LST1, DNASE1L3, ANTXR2, PRF1, IRF4, PARP15, SLCO2B1, SAA1, CPVL, DPP4, CASKIN1, DSE, ETS2, TIGD3, TTC24, CCR7, LGMN, TOX, CYBB, HYCC1, PDGFRA, SYCE2, CSF2RB, LY75, RGL4, IL18BP, SELE, DOCK8, MYO1F, LBH, HLA-E, EBF1, CTSK, HNF1A, WNT3, GRAP, CFLAR, CARD16, MGAT1, CLEC4C, NPC2, FAS, ZNF571, FMNL1, FAM185A, WAS, ABCA6, EBI3, FNBP1, HNRNPCL3, CCL14, CD40, SLAMF1, CCL2, SLC2A3, CRISPLD2, BLK, DOCK2, CELF2, COL15A1, CSGALNACT1, BTLA, LTBP2, WDR86, NIBAN3, TTC7A, KCNAB2, ZNF497, C11orf21, TWIST2, MS4A6A, WNT10A, SCIMP, UNC13D, KLRD1, SH2B3, TBX21, CLEC10A, CXCR4, CFI, KLRK1, GLIPR2, IL7R, RBM45, C1S, MS4A4A, ITGAX, SERPINF1, PLTP, CNR2, IMMP1L, CHRDL1, LAPTM5, CCL5, SYNGR4, CXCR5, TIPE2, KLRB1, GGTA1, JCHAIN, MMP7, SLAMF7, ENPP2, FLRT2, NFAM1, WNT1, SELP, CLEC2B, CADM3, TLR10, C2orf15, LMOD1, ASB16, RFTN1, EMP3, NCF2, IL16, SLC7A7, MATK, ICAM4, TSACC, A2M, LRRC73, SH2D3C, CD247, PTPRC, SOD3, TNFSF14, INMT, GBP1, SPNS2, PLEKHA2, JAML, CLDN11, CRTAM, ELMO1, BCL11B, INCA1, PYHIN1, LIMK1, CD79B, RNF145, SERPINB9, CTSS, FCRL6, ZEB2, GMFG, LSP1, CPXM1, SELL, SOCS3, CXCL2, IL32, COL14A1, CLEC17A, SPN, EOMES, ZAP70, FERMT3, PLCL2, PLD6, DOCK11, FLI1, ADGRL4, SKI, PTAFR, CD200R1, CSF1, SYT15, CENPQ, ALOX5AP, UBD, GM2A, CFP, CPZ, CSF1R, GZMH, CMKLR1, NCF4, SYNE1, CCDC82, ZNF174, PNRC1, CCND2, CH25H, TCF7, RGL1, P2RY10, AOAH, ARHGAP9, ITGB7, CXCL12, ACAP1, CD96, CD209, PLAGL1, ZFP36L2, MALL, PDPN, IRF8, WDFY4, ARHGAP30, CD1E, CCDC69, TSEN2, HCN3, ACSL4, GGT5, ABCA9, LTB, GIMAP4, LEKR1, DCANP1, NT5M, CHST2, PTGFR, GIMAP7, IRAK3, IL21R, PLEKHG1, EFCAB11, FCN1, CNRIP1, LILRB2, CD1B, VIM, CD68, CD34, RCSD1, MS4A1, PLEKHO1, CPXM2, LIMS2, CTSW, VAV1, CCR4, ST8SIA4, LRRC8C, RECK, PLCG2, RASSF2, S100B, BIN2, THEMIS2, CD28, ATP23, PARVG, ALDH1A2, CCDC121, FAM107A, SLA2, FAM171A1, AMPD1, NKG7, C1QTNF1, TGM2, GAS1, GIMAP5, IL33, MEOX2, MAP7D3, ZNF396, SYNPO, CXCR6, S1PR1, SH3KBP1, C2orf76, DOCK10, GBP5, HLA-DOB, FCRL5, ICAM1, ITPRIPL1, C3, NDN, FCRL2, CPNE8, MME, TSPAN7, ICOS, TRAT1, LAT2, CD3E, GNLY, FHL1, RASSF5, DPT, CD8A, MOB3C, LPXN, SLA, ZNF831, TNFRSF17, MBNL1, MRGPRF, FUT4, ENG, MYO1G, CDH5, NABP1, ERG, NGFR, BACH2, TIGIT, ZFP36L1, TRPV2, CCL13, XPNPEP2, ARHGAP45, FYN, PIK3CG, ABCD2, TRAF1, CARD11, IFFO1, WIPF1, RARRES1, FSTL1, SRPX, TIGD4, ITK, MAF, C16orf46, TSHZ2, TGFB1, TNFAIP8, CTLA4

Column: Table_1.XLS-TableS1_txt-Unnamed_2
Caption: genes with the largest correlations for each cancer type were shown in Supplementary Table **S1**  Click here for additional data file
Genes (911): VWF, ARID5B, C21orf58, KCNRG, MACF1, MED30, INTS14, PRR19, TLL1, VSIG4, MEDAG, ZNF511, MAD2L1, ILKAP, GAS7, NFASC, PEG3, SERINC4, RIPOR1, HLA-DOA, MAP7D1, PRH1, SAMSN1, ESR1, VWA5B2, CD34, TPSB2, CACNA1C, HSPE1, PECAM1, SGO1, AICDA, CCDC69, MCM10, CD40, IDI2, RCOR2, PDE1B, SOD2, C11orf96, TIMP2, ANGPTL1, DHRS13, CD22, ECT2L, SLITRK4, LIAT1, H3C14, C6orf52, GBP2, MYL9, IL2RB, KAT2B, SLC68A1, TUBGCP4, BRI3BP, CCL18, FAAP24, MTRES1, CNRIP1, UTP18, UBE2T, PPIL6, PRDM1, FNBP1, TLR4, CH25H, CD37, ADGRE2, MRM1, PAICS, C17orf58, C1QA, PEX7, FHL1, ABI3, VASN, ANK2, RAD51C, LRRC49, MARS2, CFAP119, TGM2, HSPA14, ARHGAP9, CCN5, ZWINT, PYHIN1, KIF15, ENPP2, ZWILCH, POLR2H, NDN, HYKK, DUSP1, CSF2RB, SIK3, ENO3, RFXAP, RDM1, SLX4IP, C1orf56, CD1D, NEXN, KIF18B, GREM1, FYB1, ARHGAP20, RFC3, RCSD1, TMEM132C, TBX21, ITGAX, LSM4, FAM133B, NEK2, ARHGAP1, NDUFAF5, STAT4, LTBP2, LILRA6, GNG11, RHOH, SLC25A15, DNAAF2, DPYD, ZC2HC1C, SLC15A3, CFAP157, PSPC1, B9D1, KNSTRN, GMCL2, ARMC2, RASAL3, GBP5, FAM20A, FCER2, ERG, CADM3, MNDA, NUP35, DET1, MAPKAPK5, SAMHD1, MPP1, ZNF670, ALKBH2, CCDC157, SPC25, DPH6, C19orf44, PLCB2, HVCN1, PGR, HLA-E, RAD54B, CPA3, CCNE2, CYP1B1, TADA1, PCDHGB7, FSAF1, ARHGAP11B, POLG2, BIN2, CRIP2, IL1R1, CD52, GIMAP7, KLHL6, INIP, ANKRD55, GEMIN6, PHB1, CD53, RARRES2, CASP6, GATC, ARRDC3, ZNF669, SGCA, S100B, TMEM71, EME1, RIPOR2, H2AC17, MRAS, IFT56, CYSLTR1, TSGA10, LPXN, ZBTB16, KAT2A, H4C2, SRRM5, ZNF696, P2RY13, ADAM33, OIP5, CEACAM4, NUFIP1, TCF21, KCTD10, FMNL3, BHMT2, ZNF43, ACYP1, JAML, RHOJ, ITPRIP, RSPO3, PLPP1, LHFPL6, EPB41L3, CRYAB, PARPBP, LAIR1, CPXM2, C1QB, C19orf73, C17orf75, IL33, PTPN22, SUV39H2, DLEU7, DLC1, COQ10A, SASH1, VAV1, RNF180, ASPA, MSRB3, MRGPRF, SYNE1, SOX18, MS4A1, PDLIM3, NEK8, FGL2, CTSO, FILIP1, FCMR, EHD2, RELN, HAUS1, CCDC80, TNFRSF13B, ATP8B4, MEFV, METTL2A, CFLAR, GDF9, STX11, PTBP1, EFEMP1, RAD51D, TMEM273, SELL, WDCP, AUNIP, JAM3, FPR1, ARHGAP45, S1PR1, DNA2, ZNF582, PTGDS, FAM185A, SFPQ, DTYMK, CD69, ZNF626, TGS1, VGLL3, PIK3R6, TSC22D3, RCCD1, ORC4, SLC8A1, SELENOM, YEATS4, RAD9B, SLC8A3, LMOD1, RASSF2, H3C2, UCK2, DIO2, TATDN1, ITM2A, LILRB1, CLCN2, SCLY, ZIK1, SOD3, TNS2, STARD8, CLIP3, VPS37D, METTL25B, POU2F2, EVI2A, LY96, GPSM3, C12orf76, TUBB1, KLLN, EYS, LAPTM5, ACAP1, ITPR1, FANCC, A2M, FIGN, CD4, ATP1A2, PRKCH, INCA1, EFCAB11, H4C5, HOXC9, TAGLN, GPR183, MIX23, SPAG5, AOC3, LILRB2, ATP10A, ZNF385D, GTF3C5, PIMREG, DYNC2LI1, TRAIP, ARHGAP31, CSF1R, ASB2, IRAK1BP1, GPX3, HDC, ARHGEF39, TRMT61B, HRH2, C17orf67, TESPA1, HSPB8, LEAP2, LCTL, ZNF774, IGFBP7, H3C12, SCIMP, RAB31, IL18BP, SCARA5, CELF2, MYH11, CLEC17A, CYRIA, CENPQ, PREX1, LRRC32, SEC61A2, MYH7B, ALOX5AP, ALG10, RPP38, PMP22, PTPRM, FCRL3, CYTIP, ABCA6, CYTH4, ACP5, FGF7, GBP1, ABCC9, NCAPH, TRIM45, CHCHD4, CENPM, JAK3, CD1C, AIF1, DIXDC1, UFSP1, DARS2, THEMIS2, ZNF19, GARIN2, SPC24, NOTCH2, HCST, PALM2AKAP2, FBXO5, MND1, MISO1, PIP5K1C, DEPDC4, DRC3, SNRPN, ZNF664, CXCL12, DEPP1, TSEN2, AFMID, C15orf61, NR2C2AP, TIPIN, TMEM47, ZBTB12, VIM, IL4R, SATL1, CTSL, DBF4B, NSUN3, FCGR2C, S1PR3, ZFP82, TOM1L1, TFEC, IL21R, PTGS1, MCM9, MYO1G, FGD2, IFFO1, SIPA1, MTFMT, PLCXD3, CFH, CCL14, RIBC1, TBC1D10C, CCL19, ATP2A1, WDR12, ZEB2, PGBD2, CBFA2T3, SNRK, NIBAN1, SAAL1, TMEM182, CLEC10A, ANGPTL2, CCR5, FPR3, CSKMT, EBF1, DUSP5, CD93, TRAF1, C5AR1, TTC36, DYSF, ZNF678, TNS1, GGT5, CLEC14A, ZEB1, TMEM68, CCL5, S1PR4, RASGRP4, OTX1, CLDN5, SYNPO, TRMU, MYADML2, ELMO1, TAF5, ZNF396, SH3GLB1, NSUN6, ANKDD1A, ACSS3, SRGN, CD2, BOC, LTAP1, POLE2, SMIM11, NOD1, PIGF, GTSE1, NRL, GMFG, CDK1, ALDH1A3, NCF4, SERPING1, OSGEPL1, BCDIN3D, CLHC1, NMNAT3, ANKRD23, ADGRE1, SH3BP5, NCKAP1L, CLIC2, TMEM119, MPEG1, LRRC25, DTX1, DHX9, ARRDC5, MRPS26, LIMS2, PTPRC, COL6A2, FMNL1, DNAJB7, SMIM8, MORN1, CSF2RA, SH3TC1, KCNMA1, REM2, OSTM1, MGAT1, CD48, CCR7, SASH3, HAVCR2, TMPO, IL34, PPP1R16A, SORCS1, FNDC8, PXMP2, VSIR, UQCC6, RABL2A, SSC5D, SIGLEC6, ETS1, GADD45B, SH2D1A, BTK, KIF24, IRAG1, FLNC, ZNF625, FXYD1, SLC1A3, MGP, ANKRD16, RRAS, EXOSC2, NTRK3, GIMAP6, PPP1R16B, WDR31, CDC25C, FLT3, BACH1, PLEKHF1, NLRP3, ZNF471, TMEM116, SAMD4A, CRISPLD2, ACTMAP, SPARCL1, C3AR1, PLEK, PRKCB, TFB2M, EVI2B, IL6ST, CLEC4E, HYLS1, MS4A2, CLEC4D, HJURP, GJD3, SRPX2, STKLD1, RMND1, GCSH, CD163, H4C3, ACP1, HIC1, RORA, THBS1, DCN, STK10, CHRNA5, ARHGAP15, KIFC1, ENTPD1, FCRL1, GAPT, CSF3R, THNSL1, ITGB7, FAM20C, ARHGDIB, CD59, TRIM22, C3, FSTL1, LDOC1, MYOC, EML1, SIGLEC1, PDLIM7, DOCK10, TBCE, LIPT1, PLEKHO2, PEA15, DPEP2, RUMY2, GIMAP4, ARHGAP30, HSD17B7, DCLRE1A, NRF1, VSTM4, CAVIN1, CDKN3, GAB3, SYNGR4, SMAP2, ATP6V1E2, NUSAP1, RFC5, PRICKLE2, SHE, KIF4B, CD79B, BASP1, TBC1D31, PKNOX2, FLI1, FBXL7, CNOT9, AKAP12, ADPRHL1, IL7R, LRRC23, ADAMTSL4, SEMA6B, FANCL, LEKR1, ITK, MS4A6A, RPEL1, C14orf93, GPR68, MYO1F, WIPF1, FANCB, BUB1B, CXCL9, GGTA1, H2AC12, DLG2, UBE3D, H1-5, IRAG2, SLC35G1, ARHGEF6, KCNT2, H2AC16, IGF1, VEGFC, CHEK2, KIAA1958, PDCL3, SNAPC5, DYNLT2, ELAVL1, CCL22, C4A, GNAO1, ACTR3B, C11orf42, LRRC34, SEPHS1, IDO2, MMRN2, RTP5, PSMC3IP, LILRA4, DHODH, SHANK3, ACTA2, NDUFAF6, C1R, TLR10, GMCL1, LBX2, HEG1, LRRK2, WAS, STAB1, PAPPA, C1QC, CD3E, ELK3, APOL3, LHX4, PDSS1, IMMP1L, TAF1L, MTFR2, ARHGEF17, AOX1, ZNF415, CLEC7A, PIK3R5, SUDS3, PRPSAP2, RNASE6, CYP7B1, EMP3, NNMT, IL16, CCT3, CCDC121, VAMP5, H2BC15, CFAP126, SORCS2, FCGR2B, ADA2, CENPA, FCRLA, ACKR1, RUMY4, HLA-DPB1, MRPL24, EPAS1, H2AC15, EFCAB7, SNX29, FGR, GYPC, IKZF1, C1S, MMP9, SP140, CDCA3, CENPO, MS4A7, IFT88, COQ5, LY86, PI16, CCL21, FAM107A, OSMR, ITGB2, CTSK, FAM24B, ICAM1, MYLK, HSD11B1, TRMT10B, RNF32, RUMY1, IQCC, TCL1A, CORT, HES6, RASSF5, TFDP1, MRC1, ITGAL, STING1, WDSUB1, PLN, H2BC13, TAGAP, HACD3, SKA3, LMO2, METAP1D, BNC2, NFAM1, ZCCHC24, TNFSF14, DSCC1, TPSAB1, ADAM19, C2orf15, ABI3BP, ZNF2, TIE1, PARVG, CMC1, SNRPE, ZNF77, DOK2, DAZL, RFTN1, TAMM41, ITIH5, LST1, PLEKHO1, FLVCR1, SELP, LCP2, GLIPR1, PSRC1, ARHGAP25, MAP3K3, C1orf162, COIL, CPQ, LYL1, CBX8, SRSF1, HCN3, RAD52, DAAM2, H2BC17, PTGFR, TEFM, TSPAN4, CR1, HCLS1, TADA2A, TAS2R14, CALD1, ITGA4, CHI3L2, HNRNPF, COA5, PLA2G2D, PHOSPHO2, DNAAF10, NPR1, PARS2, DOCK2, CALCRL, CD86, GEMIN2, CYB5R5, ZNF782, LILRB3, EEF1AKMT2, DIPK2B, CCR1, MEF2C, NUDT17, GBP4, LIN9, PRELID2, RASGRP2, CORO1A, ADAMTS10, TYROBP, SPN, POLR2D, DAB2, LCP1, ADGRA2, TSPAN11, SPI1, SLA, COA6, KLRD1, KIF11, CYBB, FILIP1L, NCF1, DUSP28, ZNF124, GIMAP5, THAP10, EHBP1L1, SLC25A33, ITGA5, SLAMF8, IL10RA, TSACC, TSSK6, WDFY4, SLAMF7, FGFBP3, BOLA1, GNG3, AXL, CDO1, H1-4, TAF1A, CREB3L4, CD14, DOCK8, PRIM1, XKR4, TLR8, CHRD, LSP1, GLIPR2, CCN2, CMKLR1, FAM186B, LILRB4, CCDC138, WDR88, FCER1G, COL14A1, RASL12, SIGLEC10

Column: Table_1.XLS-TableS1_txt-Unnamed_3
Caption: genes with the largest correlations for each cancer type were shown in Supplementary Table **S1**  Click here for additional data file
Genes (926): MAN1C1, CEP131, BTN3A1, TLR4, CDH5, KIF18B, ARHGAP30, CXCR5, TIGD3, CCR7, PDE2A, ACSS3, CCDC138, SLC8A1, NANP, MAN1A1, HLA-DPA1, CD79B, GBP1, TROAP, CHCHD6, MNDA, MIS18A, PHOSPHO2, SUV39H2, RASSF4, LGALS2, ARHGAP15, ACTMAP, HLA-DMA, METTL25B, C1QB, RGL4, KCNJ14, SMIM8, CLEC10A, FLT3, MPP3, MPP1, GIMAP1, ZNF572, MFAP4, DYSF, TIPE2, SAMD1, ZNF771, BTN3A3, ITGAX, ACP5, FLI1, GRAP2, MCMDC2, IQGAP2, LIN9, TRPV2, CADM3, RCSD1, EDA2R, ZIC2, CXCR3, BIN2, STX12, CD209, DBF4B, CCDC77, ABCA8, WDPCP, PARD6B, RCOR2, FCGR1A, ZEB2, CD69, IL10, SRRM5, ICOS, ADAM33, CD34, CTSO, HK3, PABPC5, JAK1, CYTH4, PIK3R6, TRAT1, CLEC4C, PTGDR, CLEC4A, DOCK2, METTL2A, DAPK1, CCDC34, EVI2A, IGF1, ALG10, AKNA, ZFP64, GNG2, ATP8A1, RIBC1, CDC6, FPR1, CIITA, SYT11, SPC25, IGSF6, ODAD1, SLC29A2, MS4A7, SLC46A3, C2orf15, PIR, DCST2, LGMN, ITGA4, KLRK1, RAD51D, ABCA9, LHFPL2, SIGLEC10, GASK1B, FAM133B, KCNMB3, DOK2, ACSM5, PDCD1LG2, TFEC, RUBCNL, FOXH1, PTGDS, CSF2RA, GLS2, CAPN6, MGP, SOD3, FKBP6, GTPBP3, CSF1R, C1orf56, ADGRE2, APOL3, HLA-DOA, NFAM1, CRTAM, ITGAL, BCL7A, SLAMF8, PTPRC, CCL21, CCL19, TMEM116, CCNO, CNR2, RHOH, CHRDL2, ISM2, MYO1G, CRISPLD2, CD226, ASTE1, ZNF521, STX11, OIP5, CCDC170, HCK, TFAP4, FAIM, CD300LB, RTN1, SCIMP, CST7, CCR1, CENPA, PPP1R16B, ZBTB12, NR2C2AP, LYSMD1, IL3RA, DVL2, MS4A4A, KCNA3, FCGR2C, ABCB1, CD33, GLT1D1, PLD6, IL13RA1, TSSK6, GPRIN3, SPIB, CELF2, ARRB1, MAP4K1, C15orf61, ZNF232, NUP35, GUCY1A1, CEP95, ANXA6, ADCY4, NMNAT3, KCNMB1, CCDC150, SLC25A33, HMOX1, CYFIP2, CORO1A, PAG1, PLVAP, GDF10, JAML, MPEG1, TEK, S1PR1, IL12RB1, DLX6, RASSF2, USP27X, KLHL6, RAB8B, C12orf76, DCANP1, AUNIP, SLC27A5, PLCL2, MRC1, FPR3, RGS9BP, CLEC14A, DHODH, FGD2, ZNF599, PECAM1, BTLA, CDK4, PTGFR, BOLA1, ZNF582, PLCB2, CLIC5, AKR7A3, CD1C, ACAP1, CD2, ZC3H8, AKR7L, LHFPL6, BCL2A1, EDNRA, F13A1, LILRA1, UPF3B, ADA2, MFSD2B, RHBDL1, ZNF626, GAPDH, C2, TADA2A, LILRA6, PIMREG, CENPL, ZNF385D, CYSLTR1, TRANK1, TLR8, SIDT2, SIGLEC9, RAD54L, SIRPA, H3C2, C20orf204, STAB1, MAP1LC3C, TBXAS1, GBP5, CD163L1, GIMAP2, CTLA4, RASL12, METTL21A, VCAM1, MISO1, PRKCB, SIGLEC1, ADAMDEC1, ELMO1, C1orf35, IL2RG, PDK4, IQCB1, VSIG4, EMB, SAMD9L, POU5F1B, ENTPD1, HSPA12B, LST1, TGFB3, MMP2, GPN3, GMFG, CD4, HCN3, GRTP1, TMEM119, GBP2, MKS1, REM2, CTSL, ZC3H12D, SAMD3, MLF1, COL14A1, PSMC3IP, HLA-E, TUBD1, CD3D, IL7R, LCP2, CYTIP, TMEM97, PILRA, FGL2, FMOD, C12orf56, LRRC73, KIAA1755, RSPO3, ZNF671, RPP21, PDGFRB, BHLHE22, C17orf100, SLCO2A1, ANK2, AGAP2, FANCE, PIK3R5, LEKR1, ARHGDIB, S100B, ABCD2, ACBD6, KCTD12, P2RY12, TMEM81, NUTM2F, GRIN2C, LAMA4, E2F6, SRGN, PKIG, PIP4K2A, JAKMIP1, FYB1, AMN, SIGLEC7, TAS2R20, ACE, SNAPC5, STARD8, F11R, IQCH, CBX8, FANCL, MYO1F, CD247, LILRB4, SMIM45, PTGER2, PCP2, DOCK10, ARHGAP31, FERMT3, SAMSN1, FANCB, CD1B, SP9, CDCA3, PTPN22, FCER1G, ZNF26, TNFSF8, SYNE1, FCGR2B, CEACAM4, HLA-DRB5, RAD51B, PLEKHO2, PODN, RASGRP2, SNX20, CPXM1, SPAG5, SCARF1, ATP2A3, TRIM22, HLX, DEPDC4, WDFY4, ITK, SIGLEC8, PMP22, PARS2, PADI2, SELE, LAT2, RFC5, C4A, TENT5C, MUTYH, C1QA, IL2RA, EMCN, RHOJ, JAM2, SLAMF7, CASS4, GPR183, CD3E, IFT81, ARHGEF15, H3C14, CNIH2, PDZRN3, GPR34, GFRA2, PTPRE, RFTN1, A2M, NPB, CLCN2, PARPBP, IL1R1, LRRC25, RNASEH2A, GIT2, ICAM2, RAMP3, SELPLG, PCOLCE, ABHD11, SDHAF3, FAM161A, GARIN5A, TIMP2, GNAI2, C21orf58, ZNF2, ZNF208, RGS18, RNF32, INPP5D, ARL6IP5, CD8A, BTK, SAMHD1, ABCA6, TMEM273, H4C16, ITM2A, CD37, ADRA2A, ANGPTL1, EPCAM, EBF1, ETS1, CXCL13, CD3G, LIPA, C1orf162, CD52, GAS7, MEDAG, CACYBP, NCF4, TCL1A, TADA1, SYNGR4, EFCAB11, HSD11B1, TMEM176A, EME1, NEK2, KRTCAP3, SPN, ITGB2, CSF3R, MGAT4A, PGAP4, ZC2HC1C, OLFML1, EVI2B, APLNR, LRRK2, ANTXR2, NDST1, DPT, TFDP2, RUMY4, CPVL, SLA2, RASGRP4, ZNF831, SPI1, FAM20A, AIF1, CTSK, PEG3, FLVCR1, TFR2, ABCB4, WIPF1, CYBB, UBASH3A, CD22, PLEK, OLFML2B, FIRRM, CCRL2, CCDC141, CCR8, TAGAP, GIMAP5, PALM2AKAP2, CD93, CSF2RB, RAC3, RNASE6, POLG2, GPR141, THAP9, DOCK8, RMI2, CD86, ZNF835, ITPR2, TRAF3IP3, HROB, CD300C, RSKR, PEA15, CR1, CCR4, LY9, RASAL3, PDE1B, FAM78A, ZNF497, TBC1D10C, CMKLR1, RABL2A, UBE2T, CD53, COA5, HLA-DQA2, TSPAN11, CD28, CCL22, PRELID2, PARVG, RASGRP3, P2RY8, ATP23, LILRA4, TYROBP, ABI3BP, IRF4, PGM5, CD48, APOL6, FMO1, HLA-DQB1, DIPK2B, TREML2, ANPEP, THEMIS2, WBP1L, TRAF1, NUF2, COTL1, FNDC8, TNFSF13B, ABCB9, CD180, SLAMF1, IQSEC1, P2RY13, CBS, ST8SIA4, COL15A1, CHI3L1, FUT7, FOLR2, DPH6, APOBR, GLIPR1, SELP, EPB41L3, PEMT, NLRC4, SCML4, LTB, CYRIA, FCRL3, SH2B3, HCLS1, CD5, CLMP, CXCL12, DTX1, GGTA1, B9D1, CYLD, HSD17B7, PIK3CG, IL10RA, GFRA1, SH2D3C, SMAP2, SSC4D, IL2RB, ABI3, SH2D1A, MFNG, LAPTM5, ADGRL4, CHEK2, SLA, GPR174, TNFAIP6, C16orf54, GZMK, TARP, CHST11, MYCT1, ACKR1, LILRB1, AOAH, ADAMTS10, ST3GAL2, DHRS13, ARHGAP9, LY86, RUMY1, JAK3, CCDC69, CCL2, SCAI, CEL, NCKAP1L, CD40LG, YEATS4, RUMY2, CEP70, CTSZ, LMO2, LCP1, AOX1, PYHIN1, LILRA2, ENG, PRR19, CFP, STUM, NUP62CL, RIPOR2, PNCK, CX3CR1, P2RY14, AQP1, FCGR2A, GIMAP8, GRK7, GYPC, GLIPR2, ALOX5, CCL18, FCMR, SLAMF6, FCGR3A, PLA2G7, HLA-DMB, CABYR, PTPRCAP, ADGRE5, PCSK7, GPR171, LILRB2, STK10, GAPT, SFT2D3, SAPCD2, MIX23, DAB2, PLXNC1, CARD8, CD6, ZNF519, VAV1, TLR7, TIGIT, TMEM183A, MRAS, ATP8B4, AFMID, CXCL9, ARHGAP25, ESCO2, IL18BP, COIL, FGR, CISH, CHI3L2, NNMT, SERPINA1, SASH3, GINS2, IL21R, SNTB1, USP39, ICAM3, TNFRSF1B, CD96, LRRC32, LCK, SH3KBP1, FBRSL1, ARHGAP18, ENC1, ZNF77, CD80, ALOX5AP, C3, SIRPG, LPXN, PDE4B, PALD1, LAIR1, ZNF594, TASL, IFFO1, UQCC6, KRT74, CNRIP1, CD27, PBK, FOXP3, PLA2G2D, CD84, TSEN54, CD163, KMO, FZD4, KAT2B, IMMP1L, CCDC74B, CREB3L4, ZCCHC24, GLRX, ZEB1, HAVCR2, USP21, TEDC2, RAD52, LAX1, CCL14, RIN3, DGKE, C1QC, TTC32, NRP1, ARHGEF6, PLD4, POLR2D, P2RX1, MND1, VASH1, TIFAB, HLA-DRB1, HLA-DPB1, ACVRL1, TNFSF12, SIRPB1, CSGALNACT1, MS4A6A, DCN, MAST1, CXCR6, GIMAP4, MMP25, ZNFX1, OSGEPL1, BATF, SLCO2B1, CKS1B, IGDCC4, IFI30, F5, SPOCK2, IKZF1, TIGD1, SERPINB9, CA14, DOK3, TRIM45, DYNLT5, STAT4, LAP3, MED30, GIMAP6, SPC24, FNBP1, TMEM14A, ADPRH, GPR62, GPSM3, LILRB3, TLCD1, RCCD1, MMRN1, GGT5, CD14, VWA5B2, CD74, NPM2, GAB3, SERPING1, RARRES2, KLRG2, FCN1, C12orf60, CEACAM21, GPR65, TMEM176B, TGFBR2, GIMAP7, ENPP2, ARHGAP17, SPICE1, ACTR3B, ITPKA, KIF21B, APBB1IP, CTSS, HLA-DQA1, PTCRA, CEP72, C1R, FYN, RAD54B, SLC7A7, LILRB5, CD7, CASKIN1, CALHM5, OTX1, NLRP3, ST6GAL1, RAD51C, MIPOL1, MEOX2, OLFML3, HLA-DRA, IL16, SANBR, CCR6, PIK3CD, HCST, AOC3, CEP152, DIO2, C1S, MEF2C, TESPA1, AGBL5, C14orf93, COLEC12, MS4A1, CCR2, KLRB1, PLXDC1, CSF1, GNG11, KYAT1, P2RY10, SELL, CHAF1B, THAP10, LDB2, VIM, C3AR1, LYZ, TIE1, KIF4B, PPP1R3G, CCR5, PREX1, MILR1, HVCN1, ATP10A, HELLS, SPARCL1, CFH, HNMT, IQCC, FMNL1, C17orf75, FGD5, ZNF764, PLA2G2A, FAM13C, NRROS, ANKAR, RAD51AP1, MICAL1, CCNB1IP1, CD300LF, WAS, IRF8, KMT5C, FBLN5, CD300A, ADGRA2, SORCS1, SLC52A1
